Gene lists read by software from the paper's tables and supplementary files (Rummagene). Names were converted to human gene symbols, whatever the organism studied; row order is not kept.

Genes (1327): ETV2, DUOX1, PPP2R1A, APOC2, KAT2A, FRK, CCHCR1, UQCRHL, XDH, RPS6KA1, SYT9, YWHAB, CDK4, ACOX1, KAT2B, AKT2, KRT75, TRIM62, HTR5A, ELOVL2, NUTF2, GRHL1, AMOT, RNF185, H2BW1, B2M, TUB, PIK3R5, PTPN11, CPT1C, HGD, DAB2, TNFSF12, LPAR1, RAPGEF3, NLGN3, KIF17, AP1M1, CD38, RPL8, FES, CD5, PIGU, POLD3, MAD2L2, ZCCHC18, RPL35A, SUMO1, ASB12, CRYAB, DBF4, GRB2, CCNE2, CD63, MBTPS1, NUP85, UGCG, RIPK1, SMNDC1, CCNH, FGF2, CALB1, VLDLR, ARRB2, CDK5R1, PSMA1, THEM4, OPRM1, SYNE4, SEC61B, NT5M, CD274, OPN1MW2, RANBP17, RIPK3, ARHGAP26, ZNF268, BCL2A1, ELOVL6, PTGIS, CSNK2A2, TOMM22, MAPKAPK3, ZNF564, NOTO, BMPR1A, ARPC2, PRKCA, CPEB3, PKM, PRDX3, PAFAH1B1, TRIB3, YOD1, PDGFB, ZNF354A, PPIAL4G, BEST2, STAT3, E2F5, CAPZA2, PIGC, TIMP2, MRPS34, UBE2NL, DICER1, IL23A, FOXI1, CTSG, CPEB4, CALD1, CCL5, TMEM119, CFD, PLCB4, PLA2G12A, MCM8, PSMA3, ATOH8, YARS1, CHMP4B, VPS35, SLC46A1, STRA8, SGMS2, RYR2, PKLR, KNL1, NFKBIA, PECAM1, NCF1, LTB, FUT5, KIT, FKBP14, ANO6, PCNT, CRTC1, AKAP1, HES1, POLR2I, IL1B, PSMC1, ANXA5, ARID3A, NMB, KCNE5, SLC8A1, IRF1, ITGB8, LIF, U2AF2, ARF4, SLC39A5, TNFSF4, ABRAXAS2, DERL2, DAPK3, HLA-G, NEDD4, TENM2, NGFR, CNTN2, TLR10, ELOVL1, OPN5, KLHL15, TNF, RECQL5, EP300, SLC6A3, CUL3, CADM1, PTK2B, TRAPPC9, GSPT1, SNAPC2, MAPK13, CTTN, COL1A1, CXCL13, ALDH5A1, ARHGEF7, TRMT61B, VRK1, SRSF11, FOXF1, FGF6, NFAM1, GPC3, S100B, PF4, MAPKAP1, COL7A1, NMS, DRAXIN, GCLM, IFNGR2, MYH1, UBC, APP, PRDM5, POU2F1, RPL11, FBF1, INSL3, TRIM22, EFNA1, USP21, PSMD6, STK11, LYPLA1, VPS37D, RDX, PRKACA, DDC, RARG, NOX5, NF1, LRP5, CDYL, GLMN, RPL37A, TRIM55, FFAR3, TTYH1, CLEC5A, PIK3CG, CEBPB, NVL, RDH14, MIP, OR5D14, USP13, PYDC2, EXTL1, DBNL, EYA4, EXOSC2, PTGS2, CDK1, H1-5, LRRN1, PGM2, PICK1, WFDC2, POLR3D, MBD4, ARHGAP10, RBM38, OXT, JPH3, TYSND1, PPCDC, VTN, MEN1, SMYD3, THOC6, NBL1, CDC73, LCAT, EPHB3, GSC, C2CD4B, F2R, NCAPH2, POLG2, FABP1, LGR4, STX12, CTSV, PSMB5, CHFR, KCNJ2, PI4K2B, ADRB2, CLDN8, STAR, CLU, TAL1, CRYM, MAP3K2, RMDN2, LPAR3, CSF1R, POLM, LAMTOR2, NRIP1, NR2C2, RRN3, IFNAR1, IPPK, SYTL1, UBR4, MAP3K4, CYGB, NTN1, TSPYL5, CCAR2, APOE, TSHB, CRLF1, CKAP4, FN1, ACER2, COL3A1, NPHP3, PLA2G10, ATP9A, CDC14A, ARL11, CCR2, FBH1, TNFSF14, LBX1, IL15RA, COX8A, PSMA5, EXOSC3, STAMBPL1, POU4F1, ATP6V1C2, ZGLP1, STK10, DSCAM, NOXA1, SNAI2, TWIST1, SERPINB7, PDE5A, ADCY7, SRD5A3, CXCL1, NLRX1, MOS, VCAM1, ARFIP2, GABRA4, STAT5B, MTPN, TNR, APOBR, LCP2, RAB15, SYT6, FOXN1, PRKAA2, ABCC1, DHFR, AP1M2, SSBP3, IGFBP7, KRAS, DNAH12, EYA1, ARHGAP22, ORAI2, ITGA8, AR, TTC21B, PKN2, OR6Q1, TLR4, SH3BP4, HTR2B, PTPN13, GRID2, SGMS1, NKX6-1, NAGLU, ZW10, BBS4, CYP4A11, AGBL4, LBP, HS3ST3A1, SERPIND1, GSTO2, LPIN1, NUP205, CUL2, ID3, PTGER4, SPEN, PHACTR4, CENPU, KLF2, SPINK1, CTSZ, OR2B6, SPTBN2, BMP6, UQCR10, PTEN, CPA3, HNMT, GPSM2, SKP2, CDH5, DHX58, CALM1, WDPCP, H4C13, MBP, DUSP6, ZMYM2, RPL30, H4C14, VAV2, EMP2, VIPAS39, GNAI3, GGTA1, HRAS, GAB2, TYROBP, CAMK1G, WNT5A, IFNB1, POLD4, CAP2, CTRL, CYP2A13, HPS6, INPPL1, VEGFB, USP34, IKBKG, CASP3, TARS2, KLHL12, IL7R, BMPR1B, CD320, ALB, NPY2R, MPC1, COL11A1, UMODL1, WNT1, H4C11, ARHGAP32, OSMR, TLR3, NR6A1, KIF11, DIMT1, S100A8, EID1, SIRT2, CHCHD10, MORC2, SATB1, TMEM67, AP1S2, TET2, CHMP3, STK4, RPL15, USP48, CCL21, KLRK1, RGL2, ITGA2, TXN2, SPRY1, SUPT6H, WNT7A, NOL6, RORC, CD164, STAU1, NUP54, NR1D1, LIG1, SLC25A40, RPS27A, RNF8, NCK2, TNPO1, BBOX1, CDC123, SCNM1, ATF3, CEL, IDH3B, ACTB, SIAH1, DOCK1, ISL1, NRL, MYO18A, PI4KA, KCNH1, NHERF1, SAXO6, AQP1, DDR1, SLC22A9, DAGLB, CYTH2, TBC1D15, GORASP1, PSMB8, AMOTL1, EI24, DMP1, TNFAIP2, S100A13, CHD5, SPG7, CACNA1S, PFN2, PPP1R12B, DMPK, SLC18A3, MAK, ITGB1, THBS3, MEGF11, SPRY2, RRP7A, TRAF2, OR4X2, WT1, HSPA1B, NME4, S100A9, NR1H2, HLA-DRB3, CSRNP1, PSME4, POLR3GL, ARAP1, MPZ, MYO5A, RAP1A, SCAP, VDAC1, FIS1, ADAM9, LEPR, H2AC12, FHOD3, MYO6, TRMO, SLC16A3, CD300LB, NOS1AP, SERPINB2, FGF4, EPS8, KASH5, GSTM5, SLC30A5, PPP2CA, IRF7, CEBPA, SOX1, LIPC, FLRT1, CDC50A, OPA1, DNM1, MAP3K15, MAGI2, TP53, BAG6, GATA4, TBL1X, UBE2S, PHOSPHO1, RAB11FIP4, SNAP29, CTNNBIP1, MOB2, GPR39, ZNF335, DNAJC2, PCDHAC2, CD86, ABHD2, IL18, TMED2, PLD1, ANKRD1, NR2E1, TSPYL4, ADCYAP1, OR6X1, BRAP, HOXB4, STAP1, VAMP2, CCL2, EIF2AK2, HRH3, ATP6V0A1, FANCA, PDGFRA, PRKCI, AP4B1, ZC3H14, LIMK1, EIF4A3, ACOT7, PM20D1, EXOSC9, PARK7, SSH2, OPHN1, ZP4, KDM6B, CD74, CERS2, RFTN1, PICALM, WIPI1, SERPINF1, MFN2, STC1, RHCG, HSPA14, KALRN, RFX3, ELFN2, SNRPD3, RAB11A, PRPH, COA1, GRB7, LMOD1, ANXA4, DPEP3, CTNNB1, PRKD1, SMAD1, SDF4, CEP290, OR6K6, ADRA1B, JAK2, GRIN1, ILDR2, FUBP3, MED7, NUDT18, CLIC4, DYNC2I1, MAPK9, BMAL1, CACNA1H, SLAMF1, FLRT3, UPK1B, C1D, ITGAM, POLR2L, HOXA7, SMAD4, FAT4, ITGAV, PLCG2, POLR2J2, PLEK, CSNK1G2, VIL1, BMP7, CREB5, NUMA1, GSK3B, SLC8A3, SLC17A6, CTSE, CLIC2, PTAFR, RAB3A, FGF12, KRTAP4-11, GDF9, FHL1, FKRP, PSMB1, SOS1, AGPAT3, ADAMTS14, SMG6, CCL3L1, TKFC, KCNJ14, NPAT, FETUB, PDE6H, MICALL2, TXNDC5, YWHAG, GABARAPL1, DZIP1L, IGLL1, AHI1, GDF2, LYN, ICAM1, SOX4, KRT80, GNPTAB, ZNF675, GRIK5, RAD51C, TSSK1B, RPL17, ZNF385A, CDH2, DAG1, KCNQ1, MORF4L1, MMP7, NR5A2, CDK19, POU2F3, HSD11B2, BOP1, PGLYRP3, SRGAP3, GRIN2A, PPP3R1, MYLK, CDK2, PTTG1IP, TNKS, HSPA1L, SUV39H1, DAND5, MYH11, MUL1, HMGB1, GALNT6, MPPE1, TBXA2R, PRKCE, PSMD7, CTR9, FMN1, ADAMTS7, SERINC3, PLA2G4A, RNF128, MRPL52, LCMT2, NCDN, SGK2, ITGA6, GNPDA1, NDUFA12, SRSF5, KDM1A, EPB41L5, MYMK, NPM1, SLC17A8, CNP, CTBP2, G6PD, RND1, MTCH1, HABP4, CLN3, XRCC4, DNAJC28, MRPL39, ANKLE2, EXPH5, OS9, CHEK1, TNFRSF1B, CREBBP, ALKBH1, PPP1R15A, EML2, RCC1, SLC12A7, PDE1B, FOXC2, MYRIP, CCDC50, RRM2B, ICA1, MZF1, NSD1, COX7A2, INS, PENK, SUCLG2, TSPAN14, CASQ2, DSCC1, PSMD9, STAT1, UBE2N, SYT17, SLC6A15, GNMT, SMURF1, ATG14, EXOC3L4, ARPC5L, RAB28, PLEKHG7, RPL41, IL4R, MTCL1, HOMER1, CDKN1C, DACT1, COL4A4, CIDEA, HNF4G, SPINK8, HPCA, CXCL10, CDKL3, JMJD6, FCN2, CYP2C18, SLIT3, CPT1B, PSMB10, ADRA2A, HAND2, DDX23, GEM, LIMS1, CYP2B6, C5, UBB, HIF3A, TRIM21, CDC42, SPTB, SPTBN5, CIB1, VCL, CACNB2, WNT9B, CD4, PGM5, PPARA, HMGCR, RSAD2, WDR75, HSPA1A, CPEB2, TRAF6, HOXD13, GJC1, FOXE3, CSNK1A1, PDE4C, SEMA6D, LMX1A, SCYL1, BAG5, ARHGEF11, NPPC, NR4A2, PTPRU, SIX1, STIM2, CD28, TMBIM1, PSMC4, KCNK4, EIF3G, OXTR, VPS4B, IMPACT, LMTK1, GHRL, HFE, ARFIP1, VWC2, DRD3, NUP133, WFS1, PPP3CA, MNAT1, SLC22A1, CRHBP, ZNF207, DGCR8, PREX1, SMPD2, UBR5, HTR1B, DGKI, ADAMTS13, COBL, MTFP1, PKDREJ, BCL2, FCRL4, APH1A, ASIC3, COX7C, TNFSF11, ACACB, DPPA2, P2RY2, HACD3, XRCC3, DNA2, ARHGAP21, SIRT1, KCNQ3, CLCN7, ACE2, OSBPL1A, ATP5MC1, DNAJA3, HMMR, MYLK3, PARP10, CAP1, POLB, SLX1A, LRRK2, KCNIP3, LDLRAD4, GSK3A, SGO1, FASTKD2, ZNF493, FAP, INSIG2, CCRL2, RAC1, POMT2, H4C3, USP36, SLC6A18, MIS12, FAM162A, SLC10A3, KCNA7, HSPD1, LARP1, PLSCR1, PRDM1, GSTK1, SYTL2, IGFBP5, VAMP7, C3AR1, EDF1, H3-5, FYN, CLSTN2, ASH1L, BRS3, PRKAG3, DSP, FGF3, CLIC5, BRCC3, ATP8A1, MAPK1, RC3H1, GABARAPL2, CAV2, CLDN19, CDKN2A, ADCY1, VPS37A, MCUB, RCL1, MSTN, OTP, C9, CHI3L2, ZFYVE19, ASPH, NRG3, ORAI3, ANKRD27, NEFH, MT-ND1, FIGNL1, RFFL, NRN1L, RHOA, CATSPER2, PPP1R3G, HSPA2, DVL3, MKS1, GABARAP, DMD, SHTN1, MEX3B, TESC, HYAL1, FOS, ELANE, PKP2, B4GALT1, ARHGEF18, EEA1, GABRB2, SMAD3, GPRC5B, SERPINA5, FOLR1, FAS, IFNG, MEOX2, MEF2A, HLA-DRB1, EZH2, KLC4, IDO1, POT1, PIKFYVE, RAF1, ALOX12B, HTR2C, HHEX, PIAS4, TYMS, IFT43, ADGRL2, TYRO3, GLI2, GABRA5, SEMA3B, SCN7A, SH2B1, FGF8, SLC38A2, H2AB1, FGF17, RIPOR2, RPS28, ATP6V1D, DNAAF4, JUN, PAF1, ISG15, RPS20, SLC4A9, TAT, HDHD5, SCN5A, SLC5A8, UGT1A8, SOD1, DHODH, JKAMP, NIPBL, FLNA, MDH2, RPS9, AKT1S1, PBX1, CLEC4E, SCARB2, GBA2, XPO1, USP10, PSMD4, EBP, ATP2B2, SSR1, BLOC1S1, PLAGL1, SCN2B, HTR2A, PLA2G6, GIPC1, RNF111, VAV1, SIX4, STRC, MRGPRE, EPO, GRIK2, IL5, RAC3, IL4, ROS1, REEP4, APAF1, MAVS, ITIH1, DRD2, ITGA3, DNMBP, IRS2, FAR1, UBE2C, TOR1AIP2, P2RY4, FREM1, ULBP2, NRBP1, IL11, CCM2, PDE6B, FOXP3, RHOF, CTDSP1, CTSC, ENPP6, MAP3K7, LEP, STK25, SURF1, CHAT, SLC6A12, AGER, GPR161, RPS19, PPARD, MEAF6, APEH, PLD6, FOXO1, KLF5, PADI6, GOLPH3, CATSPERG, SINHCAF, GGT1, MT-ND3, SLC7A11, LGALS3, GHSR, PPP4C, GUCY1B1, PIK3CB, YTHDF2, CDC25B, CCNB1, ATG5, VRK3, IGF2, DYRK2, IFNGR1, NPFFR1, MSX2, CEACAM1, HDAC7, TUBE1, SLC7A9, GFRA1, EGR3, LAMB2, SKA1, SPRR2B, PYDC1, TNFRSF11A, CDH3, DFFB, DOCK2, GLT8D2, RERE, RPS11, GALNT1, GALNT10, RBCK1, NEDD4L, RNF4, CBFA2T3, NRG2, NLRP2B, PMVK, SNX2, SLC26A4, CARD18, FBLL1, DMC1, GBF1, AJUBA, RACK1, KIF16B, RPL10, MMP2, PML, BRSK1, SGCB, SHANK1, MAP2K6, GLS2, SCD, ELF4, TMEM101, STRAP, SPP1, PEX11A, NCF4, RSPO3, HES5, ARIH2, FOXL2, PLA2G1B, TPK1, SEMA4C, SMC6, RHBDL3, GLI3, TPPP3, WDR19, UBL4B, FBXO43, HRG, NPRL3, FTMT, EDN2, LRRC70, ANGPTL3, USP7, GRM2, ANKS1B, LMF1, OR2T35, LHX1, CXXC1, KLK7, TMEM115, PFN1, POLDIP3, SCN3A, FER, SDHC, SH2D5, VDAC2, MDM2, H4C4, RPTOR, SKI, CTNND1, PDE2A, HGSNAT, PPARGC1A, SRSF7, TKT, NHERF4, GBP2, BAX, MAPDA, SPHK1, NRBP2, GPR37, CD52, APOB, CTPS1, HYKK, TNFSF13, KCNJ5, USP1, TIMM17A, CAMSAP3, SCLY, AKAP5, WNT3A, TPR, TONSL, BTC, KCTD13, AP3B1, HTR3B, CAV1, LSAMP, ACVR1B, OCRL, ELL, LATS1, MYL9, SUMO3, DHPS, GPAM, MYOG, P2RX7, GLA, CUL1, RBMX, SH3BP5, PPIL1, TIGAR, MAP2K7, BCL2L1, NR4A3, RPH3AL, AUH, PIGT, IL10, MTOR, PARP16, NLRP3, AHCYL1, YEATS2, PTCH1, BGN, PSMD8, SPAG9, DHX16, ABCG5, CD59, CHD4, BARX2, FOXO3, FLT4, CTDP1, SOX11, RO60, SNW1, DNM2, BAK1, ANG, UBXN4, MCTP2, ITGA7, GJB6, PPP2R1B, NTS, IFNA14, RORA, TH
Column: pone.0200003.s006.txt--Unnamed_110

Genes (1316): GALNT2, VCPIP1, CACNA1F, VPS39, H4C5, KIFC1, GRB2, SAP30, TRAPPC9, PLP1, BAP1, CXCL6, TPR, TAF9, FUT8, PCSK9, PLA2G4B, PTPN22, B4GALT7, CA5A, SH3GLB1, FBXO5, DUSP4, POLR2E, SMPD3, H2AB3, ATOH8, SOCS3, TNFSF8, RTF1, VDAC1, HLA-DRB5, UBXN1, NMBR, HOXA11, HOXA6, MRPL14, SFRP2, ARL6, NRP1, ACTA1, NCOR1, RPS27, KCNH5, GPR183, LTBP3, NUP88, CBX8, RHEBL1, OSBP2, GEMIN4, NFIB, SCAMP2, KDM4D, MACROH2A1, SLC36A2, ADCY1, NPY5R, PROP1, CXCL12, IL6R, DMRT1, RTP2, SFRP1, AMD1, HS3ST2, KRT86, EFNA1, NDUFAB1, HACD1, IL36B, SCN3B, ELF5, APOE, TP53I3, PSMD8, NPPA, IRAK1, GUCY2F, CDH17, PITX2, BATF3, SLC2A8, TRIT1, SNX3, FNIP1, MAPK12, FZD7, OGG1, SNRPE, EDN1, NOP58, PSMB6, ERN1, RELA, LEPROT, ATP6V1D, ADGRL3, CEBPB, LILRB1, PRKCD, ABAT, OR2A42, PLCZ1, KRTAP9-4, PHKA1, QSOX1, ENPP1, SLC5A8, DMTN, CYP7B1, LRIG3, RHOD, SKA2, SIMC1, IL20, LTB, CHAC1, ZMYM2, AGPAT3, ZIC3, XPO1, TRIM71, CXCL2, SHC1, CLDN6, FOXD1, SLC2A9, GPHRA, ICAM1, NQO1, RHEB, SLC22A17, ADNP, PLXNA4, GATA6, AXIN2, CD8B, GFRA2, RUNX2, ALOX12, CTC1, SECISBP2L, RNF8, ORC1, NEIL2, AKAP5, NRDC, ZNF385A, GRN, CPEB2, SEMA3G, XRCC5, CD40, FLRT3, PPP2CA, NLRC4, REV3L, MTCL1, RAB8A, CAMK2N2, WNT7A, SEC61G, PARM1, FAM86B1, TBC1D30, SYNJ2, TMLHE, CHRNG, ALDOA, IGF1, RPS10, BCL10, VANGL2, TUBB4A, TFRC, TBCD, NKX3-1, MYDGF, F2RL1, ING5, ABI2, CYBA, CIC, ABHD6, RP1, ITGA5, SOX11, SLC43A1, RPS27L, BRCC3, CACNA2D4, RPS18, NRIP1, BCO1, NME1, AP2A2, ATP8A2, H3C11, ABHD2, PRR5L, ARFGAP2, ERG, AMH, DOCK8, RPS4Y1, CAPG, AMDHD2, PDE4C, FAM162A, PKD1, CUL5, EMD, SLC1A6, KEAP1, NRK, CNOT2, FZD5, ZC3H12D, SLF1, DRD1, FXN, CYP51A1, TRIM72, PFKM, POLDIP3, ARRB2, DGKQ, MMAA, G6PC1, GUCY1B1, RAC2, SWAP70, KCNS1, CYLD, RASL10B, CTNNB1, TCF12, RPS6KA2, PLA2G3, SLC6A4, RGS14, PLCB1, NCBP2, EXOC6B, ICAM3, ITGAD, POLE3, BMP10, TOP2A, CCL19, GOPC, H2AC20, SUMO3, CTNNA3, RPL8, CEP164, CCNT1, HGSNAT, SLC1A4, SARNP, ATP7A, APP, EPHX2, TNFRSF10D, BMP5, KCNJ11, TIPIN, RYR1, JUN, EIF4EBP1, LDHA, MCOLN3, GPRC5B, PSMC5, JUP, TIMP2, ADSS1, GLDN, POU5F1, LIMK2, LAG3, RAB6A, CSNK1E, MATK, GRIP1, SMARCB1, MED1, SEC31A, NKX2-2, HIP1, EPO, CYP2C9, CORO6, YIPF6, CRHR1, TCF3, PAFAH1B1, EPHB1, EGLN1, NPY, SAT2, AP3B1, PDGFRB, SV2B, ELK1, ASPM, HAUS4, PQBP1, CENPV, SLC18A2, NGFR, ACVR2B, OR1J4, E2F4, YEATS2, AGO3, NLGN3, PLA2G4A, SGPP2, POSTN, NDUFS6, STX1B, MME, CARMIL1, AQP2, AIF1, BPIFA1, PF4, SYT1, SYTL2, CALCRL, RDX, STAU1, PFN2, ILK, POMK, RIN2, FBL, RFX4, ITCH, GML, CDK1, RNF144A, MAPK14, TEP1, ADD1, LAMP2, NTRK1, ABCB4, THOC5, HIGD1A, RAB26, CACNA2D2, IL18, ANKH, SRF, ZNRF3, MPZL1, PPP1R17, HYKK, HIF1A, TOMM20L, GHRH, TEX101, RBM22, NUP210, ADAMTSL1, CHEK2, EIF4E, KCNJ16, EPHA4, TOMM20, GHR, ATP6V1E1, GJA5, PLA2G2F, ARHGEF28, TSC1, MCM8, FOXJ1, MMP14, OR2AJ1, NPTX1, CAV1, JAK1, KRAS, NME8, H4C15, SLC4A1, MAP1B, ATP1B1, PSMA8, MDM4, BLK, STX4, STX11, NR1I3, SSTR5, CHMP1A, RPLP1, OTUD5, PAX6, ACAD11, HOXA5, DBNL, UBQLN1, FCHO2, RPS28, SLAMF6, SHOX2, THEM4, TCF20, WNT5A, ENO2, NFIA, TST, PENK, G3BP2, APH1A, ZFP36, RIOK1, SPINK9, PTEN, PIF1, APOBEC3H, SNRPA1, PDGFB, FGF3, SNCA, STK3, EXD1, DPYSL2, SORL1, SUV39H2, SYTL3, CBX2, EPG5, OSBP, MTFR2, NR2E1, HARBI1, BEST1, PTPRO, VRK3, NTSR1, DAB2IP, SLA2, GJA1, RAP1A, CDKN1C, PJVK, NDC80, CCL5, MTG1, PLXND1, BBS7, PSMC2, ALDH9A1, LSM14A, USP27X, HTR2A, G3BP1, KIF20B, ZBTB16, COL18A1, INPP5E, UTS2, P2RY6, WDR75, ARL4C, TRAPPC3, SHARPIN, TEK, P2RX3, FOS, EGF, RTN4RL1, MAPK8, ITGB1, HNF1A, FRY, CD226, PDIA4, CLCA1, TIMM23, IL12RB1, UBB, NME9, RNF14, IGFBP5, IKBKG, PNMT, RPL7, NOS3, CD300C, SFTPD, UPP2, GAB1, SVIL, H4C1, ZBTB46, BAK1, PSMA4, SDHD, TRIM63, DRC4, ATG7, CHRM3, RAX, GABRR1, GPD1L, NFX1, CDK9, CTU2, WAS, KLHL10, MCF2L, AKT1, LAMP5, B2M, FOXL2, TNPO2, P4HB, RAET1L, UPF1, TRIM32, TNFRSF10A, MIOX, CYP27C1, TRDN, STX1A, MPST, YAP1, EDN2, HPRT1, OR9A4, OXSM, ABRA, SNX6, PIK3C2A, KCNE1, MEIS3, KCNAB1, KIF22, CDON, PYCR1, VMAC, DCK, PYM1, TCF21, LIN7B, ATP2B2, HSPD1, CHRNA10, CALM2, ADAMTS1, CLU, FGF9, SLC2A3, ANO4, SNAI2, H3C4, MGRN1, TRPV4, SLC9A3, NAIP, PARS2, HCLS1, BOK, ATM, SLC16A12, IL1B, KCNH6, MAST4, OTOF, SIAH3, IL19, ECRG4, PAPLN, FFAR1, OR6N1, APPL1, SNAPC3, PPME1, CEP72, CDC42BPA, IFT52, RELT, TXLNG, F11R, FA2H, VWF, PDS5A, FABP5, RIPK1, PIGV, IL5RA, RASGRP4, KLF10, OR9I1, STARD10, TOMM40, SCAMP3, S100A1, IGFBP7, HTR6, CR1, GNG8, SRC, CARTPT, LDB1, TNF, H2BC15, TGFB1, PTGS1, PKD2L1, APOA5, RELB, SLC9A9, UGT2B4, CTNND2, GIP, PRR5, MEAF6, DUOX2, TGFB2, NMB, RNASET2, NDP, CEP290, NRG1, DRD2, H4C9, RAB7A, VWC2, CAV3, CTDSP2, NR1H4, MMP24, AGT, USP33, DHX38, LRRK2, CXCL13, RLBP1, CDC73, TLR1, ATP5F1B, SPTB, PSMA1, TNFRSF1B, DBH, CDC42EP3, DRD4, APOC1, PSMD9, ASCC3, PLEKHG5, KAZALD1, HSD17B6, PIK3R1, MSX1, HDAC3, ADRA1A, ZNF114, CCT4, BMPR1A, KCNAB2, FBXW11, ITGA11, RXFP2, POTEE, PTGS2, CLCF1, MRPL57, TNFRSF4, CNR1, MITD1, ELAVL1, GNG11, NXNL2, COL4A1, OPRD1, PPARD, NOL3, MED14, PPP1R9A, ARHGAP44, KISS1, CCT8L2, RASGRF2, PRKG1, RPS15, CLP1, LHFPL5, SOX2, PGD, SEH1L, HSP90AA1, THOC1, SIGIRR, EGR2, IL33, TRPC6, GRIN3A, AZU1, CD177, CRKL, DDX39B, MRPL32, RAB11A, OR2T6, ID2, STAT6, NFATC4, DKK3, WIZ, GSDME, RAB40B, VEGFB, CLSTN3, HMGA2, EPB41L5, LLGL1, KALRN, SULF2, VCAM1, DPAGT1, PARP1, IL15, GABRQ, TH, ELP2, SMAD3, KIR3DS1, GIPC1, FAT2, HSPA1B, NLGN2, IFNA13, ZGPAT, MARVELD2, KATNB1, GLIPR1L1, SH3YL1, SHANK2, CARMIL2, MAP1LC3B2, ALX3, CDH6, MYOD1, ATRX, KCNMB3, PKIA, TBX3, HLA-DPB1, ADGRB3, PTGES, PPP1CC, COA8, WHRN, PSMA2, CYP27A1, GCM1, ATF4, TRAF6, NDUFS5, TBC1D20, WNT11, LAMC1, HLA-DRB3, FGB, CDK4, STK32A, TRIM21, STX8, LINGO1, CAV2, ALCAM, UGT2B15, VPS25, ATG3, CPEB3, POLB, SMARCA5, NOTCH1, KIDINS220, RGS2, H1-10, CNOT7, ATP6V0E2, CACNB1, PNKP, SHANK3, BAD, KLF13, NR1H3, VEGFD, VDAC2, ACTR3B, SHC2, EEF1B2, FKBP1B, H4C3, ARNT, FIS1, KCNJ18, PEX2, ASIC2, CYP39A1, GRB10, TLR3, YWHAE, CABIN1, REXO1, P2RX4, DRD3, CLASP2, AKR1B1, PNPLA6, DDR2, CAP1, SYTL5, MAP2K7, DNM1, ZFPM1, PLEKHF2, P2RY12, PBK, PELI2, PLCE1, CACNA1C, SPANXA2, AIFM1, OPRPN, AHSG, CLPS, WRN, KBTBD2, ADCY7, CCNB1, SLC30A3, SMC1A, SIRT2, HNF4A, RGR, WWP2, ADAM29, SLC22A11, RPS12, MAP3K19, CEP162, PLA2G7, USB1, MSX2, PPP1CA, PRKAR1A, DNAAF11, FRMPD4, TBC1D12, SYK, IRF7, SLC25A33, ATP6V1A, RYR3, NKX6-2, NEK7, H2BC12, MED11, MYLK, ARSB, ANG, AMHR2, HOMER3, MTMR8, GCNT2, EPHA2, GAS6, ANK3, PTTG1, BTRC, SELENON, JPH3, ALDOC, PAX8, FGF1, ISCA2, IL3RA, GABRE, HEY2, ADARB1, UCHL1, MACF1, TAF9B, AANAT, DIAPH2, CCL11, CLN5, MRPL45, KYAT1, PNPT1, SH3BP4, MRPL15, PKD1L1, SCAF8, MECP2, GAD2, MRPL40, GALR2, HNRNPC, KIF23, OR5H1, DCPS, FBXW7, PRKCA, SACK1D, MRC2, FADD, ZNF619, GPM6A, YWHAB, THBS1, EXOSC2, ANKRD11, GADD45GIP1, BPTF, WASF3, CHRM5, TFEB, DTNBP1, EREG, G6PD, ELANE, CFAP126, ENO3, TSPO, VPS33B, RAB31, PAH, AMELX, SLC25A3, IFT74, HIKESHI, NEU3, GABRA5, KCNB1, VASH2, PSMC1, DNAAF19, NF1, PLN, PTCH1, FGF17, IDE, FKBP1A, E2F1, TRPM8, ID1, EIF2AK4, SLK, GRIN1, CPNE1, ACTB, STRBP, MRPL35, ZNF185, ANGPT1, P2RX5, MYH10, BAX, CEP152, SUFU, IMMT, PAX7, GPLD1, PSMD6, OR4P4, FFAR3, SERPINB6, NUP62, LAMTOR1, ST6GALNAC6, NXF2B, INPP5K, CACNA1A, ACACA, TNN, MYO1G, TERF1, RAD51AP1, SCARA3, POLE2, BMP15, PCID2, BBS4, MTHFD1L, ALDOB, TP73, PIGU, SUZ12, PIK3CA, TNK1, NOS1AP, CREB1, SFPQ, BMPR2, SLC38A4, INS, H4C8, TENT4A, ACTR3C, RET, TAB3, ADORA1, NOX1, PAWR, GBP4, AGPAT4, VPS35, TMEM231, SCT, CDC23, HSPA8, RFTN1, ARPC3, RAC1, SLC39A6, UBE2M, SHMT1, USP10, PPCDC, ZP4, SNCB, TSN, CDKN1A, GNB1, UBE2V2, SMPD1, ERBB2, PSMC6, MTRFR, EPB41L4B, NPC1, RBKS, TMF1, SLC8A1, IMPACT, INPP1, BFAR, ARHGAP12, TRIM28, OGT, AQP8, COL1A2, BRAF, PSMB1, PRKN, CCL2, CDYL, HEYL, PCDHA2, PPP2R5D, NUP214, ANXA3, SLC6A3, SELENOI, DAXX, CCSAP, BID, EXT1, COX6C, ADIPOQ, ENG, KIF13A, MRTFB, BBX, TRMT6, CABS1, PIP4K2C, MDFI, OPA1, TMOD4, AHCTF1, FGD5, ATP10D, H3C10, ATF5, EEF1D, PAK4, ADCY6, P2RX1, FCGR2B, ANKRD33, AKAP3, SMARCC1, KL, RIN1, SMAD7, AP2A1, ANKRD6, PLXDC1, OR11H2, NDC1, PKP3, CDC25A, BUB3, AGFG1, AKR1C3, SPIRE2, OPRL1, SFN, HK2, UGT1A1, KCND3, DACT1, SLC35F6, H1-5, C4BPA, NODAL, CADPS, RAB10, SYN1, GDNF, MND1, ARHGEF39, PHF1, STAR, CACNA1B, LZTS2, CYP17A1, ROR2, ITGA3, NRXN1, NEFL, MTPN, EPB42, RHOH, ODAD1, ABLIM1, LTA4H, SRD5A2, GPI, TNFSF18, CACNA1G, COL5A1, RPL11, RBPJ, SYT2, FXYD2, RPLP2, ACVR1, F2, SLC13A3, SYT8, FMOD, S100A8, ALX1, ASIC4, GALC, HOXA10, BAIAP2, GLRX3, IL6ST, SRSF6, EML6, FGFR2, VIP, IL4, RAB38, NOG, COX7B2, KIAA1549L, ETS2, PEX13, ST8SIA5, GABBR1, GSTM3, OXTR, DIAPH1, ALS2, SERPINA1, PLPP4, APOA2, PKM, WNT3A, VPS16, STAT5A, COMT, ARHGAP35, NCOA6, TNFRSF25, DLC1, POLR2D, SEMA3E, GATA2, FGA, ATP2A1, GATA1, FASTKD3, ITGAV, CYB5R2, HFE, HLA-F, FAM131B, NUFIP1, TESC, OR10D3, UCN, KIF26A, CTTN, SNAPIN, PLK2, MSL1, IGF2BP3, POLR2A, APOBEC1, DEPTOR, TDRD12, ARHGAP4, SGPL1, BIRC3, ADCY3, SPRR2D, TYK2, PRDX3, COX4I2, IMMP2L, ENPP6, CANX, BTN3A1, NRXN2, MTSS1, MELK, CRBN, SPHK1, MID1, WDR43, GSTO1, OSBPL1A, GHRL, FGF11, BMP6, OPRK1, VAMP7, EFNB2, PAK3, ITGA4, OR2A14, PPP2R1A, WNT8B, DNAI1, PLD2, SEC62, NFYC, CD9, GNS, APC, BIRC5, DLG3, PSMC3, KRT26, SLC25A19, TCF7, RASGRF1, BCL2L11, GSTK1, CHP2, NEUROD1, ME1, BCKDHB, PRICKLE1, ACTN1, IFNB1, SERPINA3, RPAP2, PPP1R9B, HUS1B, CXCL3, SMAD5, BMP2, FOXO3, KCNIP3, POMGNT2, PIEZO1, SMTNL1, OSM, PGAP1, ABRAXAS1, IVD, CCP110, ITGA2, PEF1, EDN3, TNFRSF19, H1-8, HTR2C, ZNF703, HCRT, ABCG1, TNFRSF21, SSR1, BMP4, GPIHBP1, PPIF, PRNP, CRX, DENND1A, CCNH, SLC22A25, ATP2C1, FN1, UBA2, KIF15, SF3B3, PRKDC
Column: pone.0200003.s006.txt--Unnamed_111

Genes (1292): DMC1, KRT19, TRIM22, ARPC1B, NRM, MIEN1, GABPA, UGT1A1, SLIT2, INSR, PHOSPHO1, SPHK1, CBLC, PAK1, SCN2B, MAPKAP1, SOS1, LCN1, VEGFA, APOA1, HTR2C, CCL22, MTA1, RAI1, KRTAP9-4, CUL2, OSBPL8, TFEC, COL1A2, SLC6A3, CDC23, PODNL1, FGFBP1, CST9, DBP, CPSF6, TREM1, COBL, MID1IP1, DSG2, KMT2A, GTF2H5, ABCB4, TRABD2A, ITGB1BP1, SYK, CDON, CCDC63, TNFRSF1B, CHRNB2, TERF1, MCTP1, LIF, ELOVL4, AKR1C4, SLC35D2, DDX47, PCK2, SLC15A2, RGS20, PRKAG2, MAX, WNT11, KDELR2, ZEB1, FOXQ1, GALNT3, GOLGA4, TP53I3, AGO4, CASP3, BIRC7, PGA3, FOXA1, ANXA7, MBNL1, CAMK2D, ZIC2, CEBPG, P2RY2, POPDC1, ACTL6A, NPR3, ITPR1, GUCA1A, CCKAR, KAT8, TIPE3, BARX2, INPPL1, NUCKS1, MUL1, CRYBB2, PLA2G2F, ATG4C, SMNDC1, BMP4, MAP4, RNF6, SEMA6B, PTPRC, HDAC2, RNASEK, BCR, IFT172, CSPG5, CEACAM8, IL12RB1, TRAPPC10, KIF23, AKR1C1, KCNK3, ITGA8, PES1, UBE2D1, NEFL, TFG, PSEN2, KCNJ11, PPTC7, DCXR, FBN1, LFNG, TSSK6, ACTR1B, ACOT8, TSPY1, HSD17B12, TSPYL2, PGLYRP3, TLX2, OMD, IKBKB, ESRRG, PFN1, BNIP3L, CASP1, RPS6KA3, PAX6, OR52I2, CSNK1D, EGR1, GADD45A, ABL1, PML, STMN3, RNF222, GC, MAGI2, UBXN2B, YIPF1, PDPN, ERBB3, CDC50A, MDFIC, HDHD5, NKX2-1, BHLHE40, LRRTM1, RARB, TAF3, UBA52, CHN1, DECR2, CRB1, REP15, AP1AR, FYN, BECN1, SCRIB, CPNE6, IGSF8, SGMS2, ARK2C, POLR2J2, ARHGEF2, ABCB7, PDCL3, CRLS1, PAX3, AARS1, KCNN1, KNTC1, ANXA5, TULP4, ZMIZ1, TNS1, SLC25A24, BMX, WDPCP, PDGFB, HYKK, RAB34, NCF2, MBD3L2, PDE6A, CACNB4, ARID3B, KLF10, SLC7A10, ZC3H12A, GAA, BAX, FBLN1, HSP90AA1, ZPBP2, NR1H3, PSMA8, TIMM21, SGPL1, TOMM7, CPNE1, AVP, BBS2, SEMA3A, MED14, NUP93, PDCL, GCM1, MOCS3, SLC25A20, BID, EPHA4, CDK14, TAC4, OBSCN, MYADM, STX1A, ANKRD2, BECN2, RASGRF2, DDX52, KCNK2, ALDH4A1, ZMYND11, PDE6H, ASAH1, IFNL3, NGFR, UVSSA, RPS2, PER2, NUMB, NTF3, CDC16, IL31, CNGA1, ARRB2, MSTN, DISP3, PTEN, KCNJ9, SHFL, GRIA3, GRIN2D, VSX1, PRKCZ, ITGAE, KCNA5, XDH, NUDT1, TET2, TBX1, CLEC6A, AP1B1, SHANK1, OTUD7B, MTIF3, ADAM2, AGT, CCNH, SLC8A3, CDH5, AP1S1, ARF4, CCNE1, VPS25, CDHR2, RPS13, MAGEA2B, OPN1LW, CYP24A1, HOXA1, SLC16A5, EPB41L5, GRIN2A, ABL2, PSMF1, RDX, EXOSC5, TPCN1, GRXCR1, NODAL, CHID1, SOX4, RPS24, RAC1, GNAI1, RPL3, HLA-F, FGFR3, SALL1, KIF13B, PKN1, TNFRSF4, COPS4, DHCR24, P2RY11, IFNA2, WARS2, DPY19L3, CD276, RAD51, HGF, NTRK2, RSAD2, COPA, ATG14, CDK5, SNX4, CALR, NTS, DHX9, DDX25, PFN2, PPP2R5C, CD14, PSMB6, SBSPON, CHRNA5, PCP4, SCP2D1, MRPL3, LY96, FADS1, MYRIP, PLPPR5, NUP62, KDM1B, S1PR1, PKD2, GSK3B, DUSP3, ANOS1, SNX14, PIK3CA, TUBB, CAMK2G, ATP9B, TGFB3, GCNT7, PEBP1, GRM1, TOP2A, POLR3D, TMLHE, BRD4, DUSP18, USP7, FABP1, PNO1, H2BC15, ID2, NRAS, PPP1R13B, CALCA, KCNQ1, NR5A1, SERPINB5, COXFA4, NEUROD2, GFAP, PTPN1, JAML, RUVBL2, F2R, CEBPD, HEY2, GRIP1, ALG2, MICU1, DDAH1, SGTA, ZNF621, RBX1, NOL3, RAB6A, TEC, LATS1, MTERF4, ECT2, KCNJ16, TGFBR3, SLC8A1, KPNB1, CDK16, PPFIA1, SULF1, WNT8A, TNFRSF8, ATP6V1F, PIK3R2, POSTN, PPP2R3C, RPS27L, RXRA, GNAT3, NRBP1, HOXA10, CEBPZ, ELOVL3, COLEC10, CCL5, PYDC1, MYBPC1, FGF8, DLL4, HEXA, TREX1, FRYL, MRPL1, CTSA, ST3GAL3, NF2, EPPIN, ALDH3B2, IL12B, TARDBP, SNRPD1, PARVB, HSF1, COL12A1, BMP10, HSD11B1, PIK3CB, PLEKHA8, OGDH, HS3ST1, GLI2, CIB1, GCKR, TIA1, KLHL12, PAX7, SULT1A3, RHOBTB3, APOC1, PEX2, PSMA5, EIF2B4, AKAP6, SLC17A2, NR4A1, GRIN1, KCNK1, PDCD6, STRC, SASS6, CAV3, RPA2, SIRT1, ATG3, IL4R, EIF2S2, RIN2, DUSP28, TMEM163, RAB9B, TFDP1, SLBP, BMERB1, ANGPT1, MPO, AKAP3, RPL27A, ADGRL1, PSME4, PIGG, STX4, HOXB4, LRRC15, NRARP, ISG20, TEKT2, SCGB1A1, CABLES2, IL27, GAS6, CEP43, MEGF11, SLC6A11, NOTCH4, NOX3, SERPINA1, ASAP3, RPL10A, MCCC2, ATAD1, H4C15, XBP1, CYP3A4, JUN, SLC6A1, KIF5B, NDRG1, DAB2IP, IFNG, TTC28, SYT1, ACTN2, SHMT2, ADGRG1, LDB2, TBXAS1, PAX8, WRN, SRSF4, GSTP1, DENR, UBE2K, FGF12, H4C8, RPL17, HCN2, CARM1, PELI3, PTH, KCNMB4, MAP1LC3B, CAD, KIFAP3, TXNDC2, ORAI1, AJUBA, ACADM, PIGH, TGFB1I1, EDEM3, ADORA1, ADM, NPFFR1, B4GALNT1, FAAP24, SPDYA, CLCN5, RBP4, PALS1, UBE2V2, GRINA, SPDL1, HAUS5, UTRN, GABRA4, BRAF, UQCRC2, TAF9, SLC75A1, ADCY4, PDHA2, TH, PROX1, UBC, NUP133, ARF6, SEMA4D, KRT10, CDK5RAP1, YWHAB, RIGI, GNA13, CD274, RPS23, GH1, CSK, KCNT2, RAMP2, CD9, POLK, COASY, CEL, WNT10B, EXO1, LTBR, NPM1, ASPH, SNX6, MT-ND1, SIAE, USP30, ALDH18A1, SLC25A15, PDCD10, PANX3, SRC, VPS4A, PHF5A, DYNC1I2, BIK, PLEKHA1, GNB5, TIRAP, NCK1, PPDPFL, AP3S1, CNR1, SIX4, RYR2, WNT3A, CALCR, HRH4, TERF2, FTO, LPAR1, PSMC3, ZFP36L1, DDX39B, CENPN, HLA-DPA1, CITED1, TNFRSF12A, ULK2, LIME1, PLXNC1, IL18R1, WLS, GUCY1B1, PTH1R, AIF1, RAB23, HPN, CORO1A, SIN3A, XCL1, CLIC1, PCBD1, PRKAB2, DHPS, KCTD13, OR6B3, IRF7, HNF1A, P2RX7, EIF4EBP1, TBCCD1, SIAH1, ATAD2B, PSMB7, MTA2, FGF19, PCNA, MECOM, ZEB2, ALB, KLHL22, EGFR, KAT2B, LAT, DSC3, MTHFD1, UVRAG, FARSB, PPP5C, FEZ1, MICOS13, SRSF3, EFCAB14, SPRR2G, HOOK2, YAP1, ALG5, IL21, NFKBIL1, HAX1, PLCE1, GATA3, PEDS1-UBE2V1, DHX38, BCL6, KCNJ12, SOX1, NTN1, CLTA, BCL10, ASB1, MAGI3, RAB11FIP3, ADH5, CDC26, SPTBN1, HS3ST5, RAE1, AMN, RAPGEF6, BCKDHB, IL15, PDLIM2, ITCH, COL6A2, FCGR3A, GABRA6, HRH2, APOC3, ULK1, IL12RB2, RPE, SPTBN2, ADRA2A, ASIC4, SHTN1, SPIRE1, SOHLH2, DYNC1LI1, ADI1, CD70, SFRP2, SCN2A, ANXA2, DNAAF6, SLC4A9, FGF4, MEIS1, SLA, MBD5, MMP8, P2RY1, CHEK2, RAD1, RAPGEF3, FES, CAPN3, GJA1, IER2, URI1, KLF15, SLC15A4, PKDREJ, EXT2, PMCH, BDNF, PGM5, PLK5, TTLL1, AZGP1, BMPR1A, DHX36, SNAPIN, FOXL2, SMARCAD1, PLD6, DAZ1, LAMTOR3, SLC22A8, PSMA6, SSX7, GOLGA2, OPRD1, DSC2, CENPI, KCNJ14, BCL2L2, THPO, NOX1, FGFR2, RPS17, NDUFAF7, MYL6B, NFATC4, EFNB3, NEB, PCNT, SLC26A6, EDEM2, NDUFS8, RNF41, F3, PRKACA, CDK5R1, NECTIN2, MNS1, KCNIP1, IFNA8, MMGT1, SLC6A8, PIN1, IL31RA, FDXACB1, MPI, FFAR3, CDC5L, CCR7, CTSB, MAP2K1, GPD1L, G6PD, HIBCH, HLA-DPB1, RHOB, UCHL5, GJA10, PIK3C3, H3C14, CTC1, PNLIPRP2, GATA2, IRF8, COL11A1, OSR1, APEX1, MARK1, ABTB2, ISL1, IL6R, OR1L8, EXOG, NDUFB10, ATP6V1G1, MOV10, MTPN, PPM1F, NPFFR2, NLRP6, SRF, SMURF1, PDCD2, CSGALNACT2, FKRP, CA2, CXCL8, MAST2, STAT1, CASP9, FOXF1, AXIN1, SLC13A1, SLCO1B3, OR13C2, MAP4K3, TBC1D7, INTS5, SERPINF1, MAP1LC3B2, STAP1, ATP5F1B, CLC, PRKD2, LIPC, GPER1, CD27, CRYZ, AP1M1, UBASH3B, TUBGCP6, FXN, IRAK1, UBE2U, GCLC, SOX9, IL7, FOXP2, ANAPC2, SRSF7, NFE2, SFTPD, SNX8, FHOD3, GABRG2, ZP3, SLC12A1, CCNB1, PSMD14, AREG, ITGA2, GOLGA1, WNT4, INSIG1, SLC17A7, MUC20, KDM1A, IKBKG, CLDN7, IGL, LENG9, SCN9A, DRD1, SNAI2, FOXP3, SPTLC1, TCF7L2, P2RX1, COL20A1, CEMIP, TIAM1, SIRT3, CTBP1, USP19, PRKAA1, BRCA1, S100A9, PTPA, TGFB1, GPRC6A, ORC2, SLC9A3, FKBP6, CHRNA3, SLC37A4, PLS3, CIAO2A, KLHL3, EPO, PRKDC, EZR, GPR183, CIDEA, CYBA, NHERF1, DUOXA1, ANO6, DLD, RC3H1, RPLP0, SIX2, SCN3B, SRI, ERBB4, MYOZ2, FGF7, SIGLEC7, VIPR1, STOM, MBD2, RECQL, IMPACT, SENP2, SPAG16, KNL1, GNAT2, OR13C3, CERS1, FLT3, INPP5K, CLTC, PSMB8, ATP6AP1, ARSL, AP3M1, SIK2, PIGQ, TNFRSF14, LAMTOR2, SATB2, BRCC3, GNAL, IRX5, RET, APOA5, TTBK2, IL26, EPS8L2, ALYREF, PLAC8, FZD4, EDN1, GPD2, ANAPC10, PDC, PRDX6, UBE2E1, ERBB2, RAB29, IFT52, RPS29, GNG7, CCL13, TRPM3, TESK1, NDUFS1, CHRNA4, ELP3, XPC, SFN, FAIM2, H1-7, BBS4, ADAM22, VRK2, PDK3, GHRL, MORC3, CYSLTR1, PSMD9, EPS8, MEN1, RAD51B, KLRD1, SESTD1, SNRPF, NAAA, SEC31A, LAMP1, CPT1A, CYTH1, ADRB2, HSP90B1, ADAMTS2, NSUN4, CRLF1, ATP5F1E, GRSF1, ANTXR2, KISS1R, METTL21A, NCOA3, NEFH, VNN1, CRTAC1, H4C12, RBM8A, TGFBR2, SIRT6, JADE1, FGF10, RAB8B, STAR, RASA4B, HYAL2, CXCL5, ST8SIA4, AASDHPPT, TSC2, RFFL, VAMP7, ZER1, VCP, RPN2, GCG, TWSG1, LRRC17, FBXO31, ADGRL4, WEE1, PSMC6, OR2M4, TINAGL1, PRKCB, ATRN, ARPC3, GFI1, ZNF830, AZI2, CPLX3, PROKR2, RLN1, FABP5, PTPN11, STX11, BRMS1, MYL11, SLC44A3, IGLL1, CTSK, CDC20, CDKN1A, JAK2, ESR2, ATXN2, FGF14, PTGS2, ROCK2, RNF152, SLC30A8, ZIK1, IMMP1L, SLN, CYP4F2, AP4B1, ACACB, LRRC10, XRCC5, USP43, JHY, TGM2, SPTBN4, RBL1, OLIG1, HNRNPM, SNCA, SCMH1, PDIA4, MBL2, KLF17, SELP, REN, KRT73, TRAF2, PSD, CDC6, RBCK1, ERP29, FXYD1, ERAP1, NSF, MKKS, B4GALNT4, MSH4, PLA2G1B, GUK1, DNAI2, BICD1, CNN3, ANXA1, JUND, MRRF, C9, H4C11, KCNH5, KRTAP23-1, NRG1, RNGTT, SSTR4, PPP3CA, MTRR, SOX18, MEFV, GIPR, TFRC, TUBGCP3, HELB, HTR7, UMPS, PSMD13, TBR1, MTARC1, SOD1, LEPR, CHL1, TRPV3, SCN10A, P4HTM, DCTN2, RAC2, CAMKV, PCSK5, IRF3, GOT1, ADCY9, ERAL1, PLA1A, TUT4, COX8A, INS, OR2T4, FGB, PPP2R3B, TP53, HK2, LMOD1, UNG, PPP2R1A, MRPL10, CSF3, UCP2, PTP4A1, RPS11, GNLY, TENM2, WNT5A, KAT5, ERI1, ARHGAP44, YWHAE, BAMBI, DRAXIN, CIRBP, PLPP2, DACT1, GPRC5B, HTR2A, KDM6A, CNOT10, MMP24, CADM3, PAX2, TMEM150A, UHRF1, CSN2, THY1, ARHGAP42, FKBP1A, MIEF1, GPAM, SMAD3, HDAC9, KCNB2, GM2A, PSMA3, KPNA4, NME7, UBE2B, RPSA, PSMD1, MMP1, HOXB3, TCP1, RRP8, PCSK9, HNMT, SEC61A1, ZNF335, CDK1, FUT2, TGFB2, CNTFR, SEMA4A, SLC9A1, DCP1B, CRHBP, NLRP10, HTR2B, ACAN, CALM3, KCNE1, AANAT, ARRB1, STK17A, SHH, SNAPC4, KLHL1, RIPK1, CYP7A1, SETX, ERGIC1, IMMP2L, HK1, BRK1, IRF9, NKX2-5, POLR2L, MARCKS, KIF2A, PDZD11, SYNJ1, HLA-A, RBBP6, ROR2, FBXW8, RNF4, UBXN2A, DHX16, GLB1, CLDN2, GATA6, TMED7, SELENOS, HAND2, BCKDHA, GART, LATS2, TESPA1, RORC, IFT122, COL5A3, MET, LRRK2, FAM13B, CNR2, NME6, CLDN20, FBXL15, DOC2B, HTR1D, ATP6V1H, IL6, ACER2, ASNS, ATP7A, CACNA1H, INHBB, PSAP, COPS2, ADNP, IL12A, RPS15, B4GALT1, ADORA2B, PPARGC1A, IL10, NAT10, CHD8, BMAL1, CUL5, USP47
Column: pone.0200003.s006.txt--Unnamed_112

Paper: PMC6049916 (part 41 of 145)
